Paper: PMC5687251
Gene lists read by software from the paper's tables and supplementary files (Rummagene). Names were converted to human gene symbols, whatever the organism studied; row order is not kept.

Column: v1.xml-Table_2-Gene_symbol
Genes (20): MGST1 GSTT2 GGCT GSTM1 GSTA5 GSTM2 GSTT1 GPX1 GCLC GSTO1 G6PD GCLM GSTM3 GSTP1 GPX4 GSTK1 GSTZ1 GSTA1 OPLAH GSTA2

Column: v1.xml-Table_3-Gene_symbol
Genes (28): LONP2 HSP90AA1 SAMHD1 PPA1 SET CYP4V2 FAS FADS2 ATL3 HSPB1 ANK1 HSPA1A GLUL FGA S100A9 ALDOB AHNAK DCXR CBR1 NDUFA2 HMOX1 SCRN2 UGT1A6 HPS5 PICALM CYP8B1 LCP1 CFL1
